Paper: PMC3991875
Gene lists read by software from the paper's tables and supplementary files (Rummagene). Names were converted to human gene symbols, whatever the organism studied; row order is not kept.

Column: 1471-2474-15-125.nxml--Vertebra; 1471-2474-15-125.nxml--Unnamed_0
Caption: The mean pedicle transverse angles (PTA) from C3 to C7 were **4**  Angular parameters of the cervical pedicles obtained using MD-CT reconstructionVertebraC3OverallMaleFemaleC4C5C6C7
Genes (5): C3, C4A, C5, C6, C7
